Paper: PMC11292546
Source: Rummagene, which extracts columns of genes from supplementary tables. Genes are given as human symbols even where the study used another organism, and not in the table's order.

Column: mmc1.xlsx-up_182-AADAC
Genes (128): NOVA2, GALR2, FILIP1, CASK, INS, DEFB132, LTF, IGSF22, TMPRSS2, PLPP4, HSD17B2, LCE2A, ANKRD30BL, FIGNL2, FAM149B1, BRD7, DNAH17, B3GNT4, EDA, SLA, TMEM31, MAGEB2, SST, CD200, BACH2, RUNX2, CACNG3, GNAS, PI3, OR10G4, NPY, OR10A2, GRIA3, LZTS1, OR4Q3, PLXNA2, INHBB, CRTC1, TNNI1, WDR97, CLDN25, SFTPA1, FAM186B, TMEM92, RAPSN, KRTAP23-1, TRPA1, IL17B, PRSS16, IPO13, SOX2, NCF1, CD80, IGLON5, PIWIL2, OR4N4, PDE10A, COL28A1, EVX2, IER5L, C2CD4B, AUTS2, OBP2B, HTR5A, CAPSL, IGSF21, CD163, SHISAL2A, MSI1, RTP1, ZNRF4, GCH1, LYPD2, ATP2C1, IGSF3, TAS2R19, TTC9B, IMPG2, CRIM1, MST1, CCDC141, CPB1, PBX2, NPB, KCNA6, SYN1, SOX13, KRTAP5-9, OR2T27, ABLIM2, ALOX5AP, RASGEF1A, HSD3B2, SCARF2, ELF5, CFAP47, SLCO1B1, CXCR5, SPINT3, DNER, C1orf162, SRSF12, PPP2R2C, GPR156, TAS2R43, TCF23, SSTR5, WDR38, OR5T3, NRG2, OR51B4, ALDH1A3, RET, CHI3L1, CSN1S1, TMC2, SLC38A3, ZNF730, C17orf78, GLT8D2, GAGE7, ANKRD18A, UXT, ZNF474, CHRM4, SFTPD, ORM1, SAA1

Column: mmc1.xlsx-down_151-ABCC2
Genes (115): RETREG1, THSD7A, P2RY10, KNCN, CSF1, FGL2, CTAG1A, RASL12, ADAMTSL3, ZNF599, OGN, TMEM71, CD7, MYZAP, CDH23, KLHL30, ZNF582, NCR3, LMX1B, SHISA3, SCUBE3, SDC2, COQ8B, EGFLAM, STOX1, ANKRD12, DLEC1, PRICKLE3, EYA4, NPBWR1, DCLK3, TNXB, AKNAD1, NFU1, CLDN3, GNLY, CABYR, CARD11, ANKRD2, SYPL2, INSC, PIK3R3, GPR19, TBC1D3B, RASL11A, TAF7L, TLCD4, HEPACAM2, PRL, PDZK1, C9orf43, PPL, CABP1, CIMIP6, NPAS3, CFAP144, KLRD1, MRAP, SASH1, HBA2, CYP3A5, C4orf36, ZNF816-ZNF321P, MYT1, PCSK6, ZNF100, KLRC1, MARCO, CDH6, FRMD8, P2RX7, PRSS57, HROB, ZNF717, DNHD1, CNOT4, CACNB4, ZBTB7C, MOB3B, GNAO1, RAX, KHK, TSKS, DNAJC6, ABCD1, CAB39L, KRTAP4-8, DGKB, PRELP, OLFML1, ASB9, CBR1, SAMD15, LMLN, CNTNAP3, LCE3D, ADH1B, C5AR1, MAN1C1, CHDH, HERC5, TNNC1, IFITM10, CD70, STXBP2, MYBPC1, C6orf141, FMN2, ANKRD42, PARVG, TXNL1, PARD3B, ANGPTL7, SLC9B1, ALX4

Column: mmc1.xlsx-UP_Prognosis_134-AADAC
Genes (122): HTR5A, TMEM92, OR10G4, GNAS, IMPG2, ZNF474, NPB, BRD7, C1orf162, UXT, TAS2R43, ATP2C1, SFTPD, GPR156, NRG2, SRSF12, RTP1, CCDC141, HSD3B2, IGLON5, MAGEB2, CRTC1, TCF23, KRTAP23-1, LCE2A, CD80, MSI1, PLXNA2, LYPD2, SAA1, INHBB, OR51B4, CRIM1, CHRM4, SSTR5, TRPA1, C17orf78, OR5T3, OBP2B, AUTS2, CD200, CSN1S1, PI3, ALDH1A3, ELF5, SST, CPB1, ALOX5AP, CD163, ZNRF4, RUNX2, SPINT3, PPP2R2C, TMC2, IGSF21, TAS2R19, DNAH17, TMEM31, OR10A2, TTC9B, ORM1, IGSF22, FAM186B, SOX13, SFTPA1, OR2T27, WDR38, EDA, ANKRD18A, SOX2, FIGNL2, MST1, CAPSL, C2CD4B, SLCO1B1, CASK, SYN1, FILIP1, GLT8D2, CXCR5, LTF, DEFB132, SLA, TMPRSS2, IPO13, HSD17B2, OR4N4, NCF1, NOVA2, NPY, IER5L, KRTAP5-9, EVX2, LZTS1, CACNG3, SCARF2, CLDN25, TNNI1, PRSS16, IL17B, RAPSN, RASGEF1A, PBX2, INS, GCH1, DNER, B3GNT4, ZNF730, RET, FAM149B1, GRIA3, KCNA6, GALR2, CHI3L1, SLC38A3, ANKRD30BL, OR4Q3, BACH2, PIWIL2, IGSF3, ABLIM2, COL28A1

Column: mmc1.xlsx-DOWN_Prognosis_125-ABCC2
Genes (111): PRL, DLEC1, CABP1, GPR19, NCR3, TNXB, PPL, MYT1, HBA2, HEPACAM2, LCE3D, C9orf43, IFITM10, ALX4, ANGPTL7, ABCD1, C5AR1, LMLN, DCLK3, MYBPC1, SHISA3, PDZK1, MOB3B, ADAMTSL3, EYA4, STXBP2, CDH23, SDC2, PARVG, ANKRD2, OLFML1, KLRD1, MYZAP, NPBWR1, ZBTB7C, MARCO, PARD3B, CDH6, TSKS, LMX1B, CFAP144, EGFLAM, FRMD8, CACNB4, CNOT4, ZNF100, PRICKLE3, ANKRD12, P2RX7, CSF1, SAMD15, OGN, NPAS3, SCUBE3, FGL2, P2RY10, CHDH, SYPL2, CYP3A5, CD70, TNNC1, SLC9B1, CAB39L, CBR1, ZNF599, TAF7L, HERC5, GNAO1, RASL11A, RASL12, SASH1, STOX1, DGKB, DNAJC6, CIMIP6, KNCN, CARD11, FMN2, MAN1C1, KHK, ZNF717, ANKRD42, INSC, MRAP, RAX, KLHL30, TMEM71, ZNF816-ZNF321P, DNHD1, THSD7A, AKNAD1, CLDN3, PRSS57, PRELP, ADH1B, GNLY, TXNL1, TBC1D3B, CTAG1A, KRTAP4-8, PCSK6, KLRC1, C6orf141, CNTNAP3, C4orf36, CD7, ASB9, CABYR, ZNF582, NFU1, PIK3R3
